Paper: PMC8204919
Source: Rummagene, which extracts columns of genes from supplementary tables. Genes are given as human symbols even where the study used another organism, and not in the table's order.

Column: v1.xml-Table_1-Ppase
Genes (6): PPP2R5D, PPP2R5C, PPP3CA, PPP2R5B, PPP1CB, PPP2R1A
